Gene lists read by software from the paper's tables and supplementary files (Rummagene). Names were converted to human gene symbols, whatever the organism studied; row order is not kept.

Genes (5): ASXL1 CALR BCOR BCORL1 BRAF
Column: hs9-6-e775-s001.docx-0-ABL1

Genes (5): CDKN2A CUX1 DDX41 CEBPA CSF3R
Column: hs9-6-e775-s001.docx-0-CBL

Genes (5): GNAS IDH1 GATA2 IDH2 GATA1
Column: hs9-6-e775-s001.docx-0-FLT3

Genes (5): JAK3 JAK2 KIT KMT2A KDM6A
Column: hs9-6-e775-s001.docx-0-IKZF1

Genes (5): MECOM MYD88 NF1 LUC7L2 MPL
Column: hs9-6-e775-s001.docx-0-KRAS

Genes (5): PPM1D PHF6 PIGA NPM1 NRAS
Column: hs9-6-e775-s001.docx-0-NOTCH1

Genes (5): RUNX1 RAD21 RIT1 PTEN PTPN11
Column: hs9-6-e775-s001.docx-0-PRPF8

Genes (5): SMC3 SMC1A SF3B1 SRSF2 SH2B3
Column: hs9-6-e775-s001.docx-0-SETBP1

Genes (5): TP53 SUZ12 STAT5B STAT3 TET2
Column: hs9-6-e775-s001.docx-0-STAG2

Paper: PMC9519141
